Source: Rummagene, which extracts columns of genes from supplementary tables. Genes are given as human symbols even where the study used another organism, and not in the table's order.

Genes (5): TNF VEGFA IL17A CSF2 IL1A
Column: jciinsight-11-201691-s050.xlsx-5F-Unnamed_0; jciinsight-11-201691-s050.xlsx-5G-Unnamed_0

Paper: PMC13726561
